Source: Rummagene, which extracts columns of genes from supplementary tables. Genes are given as human symbols even where the study used another organism, and not in the table's order.

Genes (15): CD28 CD38 SELL TNFRSF17 KLRB1 IL3RA IL7R NCAM1 CD27 KIT CD14 PTPRC CCR7 CD4 CD69
Column: main.nxml-Table_1-Target

Paper: PMC12173141
